Paper: PMC11316060
Source: Rummagene, which extracts columns of genes from supplementary tables. Genes are given as human symbols even where the study used another organism, and not in the table's order.

Column: 41419_2024_6940_MOESM1_ESM.pdf-1-BIRC2; 41419_2024_6940_MOESM1_ESM.pdf-1-BIRC2_1
Genes (5): XIAP BIRC3 BIRC5 BIRC6 BIRC7

Column: 41419_2024_6940_MOESM1_ESM.pdf-3-BOK
Genes (10): PMAIP1 BID BAK1 BAD BIRC3 BBC3 BIRC2 BIK NAIP BCL2L11
